Paper: PMC9614340
Gene lists read by software from the paper's tables and supplementary files (Rummagene). Names were converted to human gene symbols, whatever the organism studied; row order is not kept.

Column: Table1.XLSX-Sheet1-RPS11
Caption: Click here for additional data file
Genes (1528): RBM7, XPO4, INTS9, SND1, MRPL18, YTHDF1, RPF2, SF3B5, CRNKL1, RBFOX1, MRPL40, EIF2B5, ZCCHC7, PATL2, SUGP1, DCAF13, EIF3H, NCBP1, IMP4, HNRNPAB, STN1, REXO2, PRPF19, RBMY1E, XRN2, WRAP53, MRPS7, IPO7, CPSF2, LRRC47, ZRANB2, ARHGEF28, RBM41, SRSF10, FRG1, CDC5L, EED, PABPN1, TSR1, PIH1D1, REXO1, HABP4, UHMK1, CMSS1, SUPT5H, TRIM56, NOP53, RPP14, SF3A3, RPL6, POP4, NSUN7, RPP40, NHP2, PRPF18, HNRNPLL, EEF1A1, RBM14, MRPS30, IFIT3, INTS12, RNASE6, DDX59, RBMX2, RNASE13, CLK2, EIF2AK1, DDX31, RNH1, TLR3, SRPRA, EIF3D, RAN, RTCB, PRPF3, RPL7L1, KARS1, EIF1, DAP3, PPIH, MPHOSPH6, RNASEH2A, ELAVL2, EIF3A, MAGOH, MRPL52, RBM8A, TRNT1, MRPS35, HNRNPD, DDX39B, NUP153, RPP30, MRPL36, MTO1, TST, RRP7A, HNRNPA3, MRPS27, CWC25, R3HDM2, EIF4G3, PAN3, POLDIP3, YBX1, ZCCHC24, ILF2, MRPL3, EXO1, SRBD1, EXOG, TEX13A, SRSF12, RBMXL3, GUF1, KIN, PYM1, ACIN1, RPL18A, RBM19, DUS1L, MBNL3, NXF1, PRDX1, ZGPAT, SPATS2L, SNRPG, SFSWAP, IGF2BP2, SRRM3, PUM3, DCPS, TCERG1, PPWD1, FAM120B, CDK5RAP1, TRUB1, RPL26L1, ANGEL1, CSTF1, SLIRP, ADAD2, CARS2, NOL7, TAF9, JAKMIP1, UBAP2L, ZFR2, RPL3L, MRPL50, MRPS6, MRPL37, CSDC2, DNMT1, LSM5, NOP56, DHX58, MRPL32, NSUN2, FUBP3, TDRD5, NIFK, RPS19BP1, RPL13A, GTPBP2, TSN, IPO11, RNASEK, DZIP1L, RIDA, DDX51, ADAT1, CSTF2, MSI1, PRR3, DCP2, SAP18, ANKRD17, MAGOHB, ANKHD1, CNOT6, CAVIN1, RIOK1, RNF113A, HARS1, KHDC1, RNASE4, SNRPN, ASCC1, POLR2A, INTS2, HNRNPH3, EIF3C, CMTR2, TRA2A, HELZ2, TRMT6, EXOSC6, EPRS1, WDR43, PPIL4, NKRF, HNRNPL, CNOT7, ESRP1, QRSL1, ENDOG, YARS1, SMAD2, TNRC6A, CHERP, RPL36, CNOT9, NOCT, FASTKD4, EIF4B, RPS8, ATXN1, EIF2S1, SARS2, SRRM2, SMG1, RPUSD4, RPLP1, PIN4, MRPL11, ADAT2, ZFP36L1, EBNA1BP2, C11orf68, U2AF2, NSUN5, RPS28, TLR7, EZH2, MRPL23, TRMT1, SAFB, SMG9, PINX1, CNOT4, RPL38, TYW5, ZC3H12C, EXOSC7, DDX50, EXOSC5, NELFE, PTGES3L-AARSD1, AQR, ENDOV, DDX19B, ZCCHC8, PNLDC1, PTBP3, MARF1, GEMIN4, PPP1R10, INTS7, RNASE1, MPHOSPH10, TEP1, MSI2, RBM34, GFM2, MRPS23, PRPF6, DHX15, PHF5A, HNRNPF, SUPT6H, RPL21, DHX57, NPM3, FARSA, RBM46, GTF2F1, DUSP11, PRPF8, MBNL1, SETX, ZCCHC9, DZIP3, PARN, MBNL2, NGDN, NOL3, IFIT1B, SCAF1, TARDBP, PRPF39, DDX60L, SON, PTCD2, CALR, PNO1, FAM120C, ELAVL3, RBFOX2, TRMT61A, RBM20, RNASE11, GSPT2, ZC3H13, EEF1D, PEG10, PAIP1, TFIP11, TRIM71, RBPMS2, GSPT1, SEPSECS, ZNF579, EIF4A2, PCBP3, PPP1R8, PSPC1, UNK, PPIL3, RTF1, PARP4, DNTTIP2, EIF4G2, IFIH1, RBM47, RPS3, PRKDC, LSG1, GEMIN7, RNASE9, EIF4A1, RBM17, RPL15, DDX17, NOP16, AKAP8L, RSL24D1, POLRMT, TSR2, METTL2B, UBA52, ERI2, PQBP1, CLASRP, METTL1, AIMP1, RPL37, CPEB4, TRMT10C, U2AF1, FYTTD1, MRTO4, TRPT1, SLC4A1AP, WDR12, USP10, DXO, RPS25, SMAD5, EIF2B3, RPS19, CELF2, SIDT1, RBM25, SMG5, SRP14, METTL5, TXNL4B, LSM14B, SF3A1, TRDMT1, FASTKD2, MRPS26, RPL28, HINT3, DDX21, PUM1, MTFMT, DDX46, PIWIL2, DALRD3, POLR2E, YBX2, LSM11, ZC3HAV1, WARS2, MRPL1, KHDRBS3, LRRFIP2, DAZL, DDX56, ZCCHC13, CCDC59, SF3B1, MRPL17, PDCD4, PCF11, IREB2, TRMT1L, BRCA1, MTIF2, MRPL44, RBMXL2, MTERF4, NAA38, NOLC1, CLP1, EFTUD2, NUCLEOLIN, SNRNP25, CAPRIN1, APTX, NOP2, TSLIG3A, MRPS9, BCLAF1, UTP20, DHX35, DCP1A, PIH1D2, PATL1, GTPBP1, UTP14C, AARSD1, UPF2, EIF2D, RPS27, NUFIP2, YTHDC1, CNOT2, SNRPB, SETD7, TRIM25, LIN28A, STRBP, ABCF1, SRSF3, ZC3H10, RPP38, LARP4B, API5, RPLP2, MRPL19, CWC15, TIA1, EIF5B, RPL5, MKRN3, ZNF622, GPATCH1, POLR2F, AKAP17A, RANBP6, RPS4Y1, SRRT, PTCD1, SF3B3, UTP3, AARS1, NOM1, FTSJ1, ZC3H8, CDC40, SNRPB2, CLK3, ZNF346, RBPMS, SERBP1, BOLL, WDR5, RBM26, ELAVL1, SMAD1, INTS11, MRPL53, TYW2, RNF17, FXR2, PWP2, UBTF, MRPL27, PABPC1, RPP25L, VARS2, SNRPC, SF3B2, TUT7, MRPL12, SAMD4B, AEN, PRPF38B, MRPL30, RPL18, PSMA6, CWF19L1, RNASE2, TNRC6B, RPL22, NUTF2, WDR3, TENT4A, RO60, APEX1, HNRNPA0, XPOT, DHX32, ABCE1, LARP7, NYNRIN, DDX52, RNASE3, SMAD9, YBX3, RBMY1J, NSA2, THOC2, NXF2B, KPNB1, GAR1, ZC3H6, UPF1, RBMY1A1, ARL6IP4, RPS15A, DDX20, WDR4, RPL12, ADARB1, TGS1, RBM38, MKRN2, ZFR, NXF2, NOVA2, CSTF2T, RBM44, DROSHA, ZC3H18, RPS21, SHQ1, LSM6, LARP4, SRSF11, NOC4L, R3HDM1, DDX4, DHX8, PARK7, ABT1, MRPS2, PRPF38A, RPP21, RPS16, NARS1, DUS2, ZC3H12A, TARS2, SMAD4, BAZ2A, TRMT5, SKIC2, RPL13, TOP1, RPS26, AAR2, APOBEC3H, MTRF1, LSM14A, ZC3H15, RNASEH2C, EIF2S3, DBR1, TSLIG3B, DNAJC21, CNP, TDRD15, RPP25, GEMIN5, NOP10, THOC6, PABPC5, BICC1, POLR2G, TARS3, SRSF8, UTP6, L1TD1, MRPS15, PRORP, RPL23A, DIMT1, PRPF31, ISY1, ELAVL4, MKRN1, PABPN1L, TSLIG3C, BZW1, UPF3B, EIF4ENIF1, ACO1, FBXO17, LSM3, PELO, AGO1, GRSF1, NSUN3, AGFG1, GATC, RPL37A, EEF1B2, PRP4K, NSRP1, TNPO3, MOV10, GATB, SBDS, RANBP17, GRWD1, MRPL2, EWSR1, IPO13, EARS2, CIRBP, RNASEL, MRPL21, EIF2B4, DDX3Y, NXF3, UPF3A, DDX27, XPO1, RNASE8, RPL41, POLR2J, TARBP2, RPSA, PTRH2, RBM43, RPL30, SKIC8, IPO9, RPL8, TEFM, RBMY1B, LARS2, ZNF326, TOP3B, POLR2J2, TRMT112, RALY, UTP14A, RPL3, MRPL47, RPLP0, HELZ, MRPL58, NOVA1, HNRNPA2B1, DAZ4, EIF2A, ZC3H12D, PRKRA, POLR2B, PAN2, SRFBP1, FAU, DDX47, MAEL, ADAR, XPO6, GCFC2, RCL1, EIF5AL1, GFM1, EIF3J, PIWIL4, AFF1, SRSF6, NANOS1, FUS, PNN, RBM15B, CNOT3, INTS10, AIMP2, A1CF, MRPL20, ZCCHC17, SART3, ZC3H7A, DUS4L, PRIM1, ESRP2, DDX60, CDK9, ZC3H3, SF3A2, ZFP36, APOBEC2, MTG1, EIF3G, TUFM, TFB2M, UBAP2, ZNHIT6, CPSF4L, NONO, PCBP4, RPS13, PTRH1, ZC3H7B, ENOX2, RPL7A, AZGP1, LAS1L, RBM4B, CPEB1, MRPS33, TRMT11, RTCA, PARP1, CCDC86, EEF2K, RPS6, DAZ2, SRSF7, EEF1E1, SRP72, DIS3, CARS1, NOL9, MRPL4, TSR3, INTS6L, NOA1, NUFIP1, RALYL, ATXN2, TDRD6, RBM42, MRPL34, IFIT2, RBM6, RNASEH2B, EIF2S3B, AFF2, RAVER2, SNRNP200, SF1, UNKL, GEMIN8, CRYZ, MEPCE, RPS27L, SRP68, TRNAU1AP, PLD6, DDX53, POLR2K, RPL35, TLR8, PDCD11, C1QBP, EXOSC3, RPL19, DDX28, PURA, EIF2B2, MOV10L1, SRRM4, ZNFX1, RPS2, DHX38, TNPO1, ENDOU, TUT1, MTIF3, SNRNP35, ERN1, GPATCH8, NOL10, TRMT10A, EIF2AK3, MRPS18C, GEMIN2, MRPL15, TRMT44, DYNLL1, MTHFSD, SCAF11, TDRD10, NPM1, EIF4E2, FDXACB1, YTHDF3, SMAD6, TDRKH, RBM11, MRPL33, RRP1B, TDRD7, PAPOLG, TPR, POLR1G, RRS1, MYEF2, RPL9, THRAP3, RTL3, CALR3, PUS3, ZNF598, DDX55, TERT, MRPS22, QKI, DHX30, EIF3I, SYNCRIP, TRMT10B, DDX25, METTL14, PURG, RNASET2, GNL1, PABPC1L, TRA2B, EMG1, EIF4G1, IPO8, MRPS12, FMR1, PTBP2, ESS2, SETD1B, NSUN6, RPS9, SRA1, SNUPN, RPL22L1, RPL27, ZFP36L2, NOP14, RBMS1, LENG9, THUMPD3, NCBP3, CLK4, PDCD7, SMN1, DGCR8, PUS7, TRIT1, SF3B6, SRSF2, UBA1, LCMT2, EIF2AK4, XRN1, UTP11, RPL10A, CNOT1, MECP2, RC3H2, DDX23, MEX3D, FARSB, HNRNPH2, ESF1, ZNF473, IARS2, RPS27A, C2orf15, AGO2, MRPS34, RBM18, RPL35A, EDC3, XPO5, G3BP1, DAZ3, BMS1, NOC3L, CPSF6, PTRHD1, PUS1, RBMY1D, HNRNPA1, SSU72, RRBP1, ELAC2, OAS1, MRPL16, EIF1AX, FASTKD3, INTS4, TDRD3, SREK1, ANG, LUZP4, MRPL14, INTS5, SUZ12, EXOSC1, DKC1, POLR2D, DEK, HNRNPU, TXNL4A, NOP58, ANGEL2, SLU7, POP7, U2AF1L4, EEF1G, RRP1, TRMT2A, CNOT11, RIOK2, ILF3, ALKBH5, DDX1, NOL6, CCNT1, MCTS1, ZMAT2, LSM7, RIOK3, NANOS2, BZW2, TFB1M, ZRSR2, MRPL54, FBLL1, CELF4, SURF6, ATXN2L, KHNYN, SNRPE, MRPL45, RBM22, NMD3, CTU2, OAS3, YRDC, PTBP1, PABPC3, RUVBL2, CELF5, MTRFR, TAF15, RPL11, MRPL38, LUC7L3, RPL36AL, TDRD12, TIPARP, LARP1B, SPOUT1, SRSF4, PHAX, TENT4B, ZC3H4, DENR, ZC3HAV1L, PARP12, DHX29, EIF5A, DHX40, ZCCHC3, ISG20L2, SNU13, KHDRBS2, KHDRBS1, SNRNP27, TSNAX, NFX1, RRP15, RDM1, SPEN, XRCC6, PRPF4, CARHSP1, POP1, PAPOLB, CACTIN, RBM27, MRPL39, SNRPD3, URB2, TARS1, MRPL10, PRPF40A, RNASE10, PARS2, CWF19L2, BCDIN3D, RNPC3, VARS1, DNMT3B, NCBP2L, DDX54, DRG2, EIF1AD, SNRNP48, TRIM21, RBM45, RPS5, EIF3E, SF3B4, NUP42, REXO4, DRG1, FASTKD1, TARBP1, SLBP, PABPC4L, EIF4A3, EIF2S2, NUDT16L1, RBM23, ERN2, DDX5, DQX1, APOBEC3G, LSM1, CELF3, DAZ1, DHX33, WBP4, OASL, HNRNPC, CSDE1, IPO5, LUC7L, ZNF638, NOL12, ZCCHC2, TSEN15, IPO4, REPIN1, YTHDF2, MEX3A, XPO7, QTRT2, GAPDH, RAE1, LSM2, MRPS31, GPATCH4, RPL32, SUGP2, EIF4E, STAU1, CASC3, PTGES3, INTS1, MRPS24, NOC2L, RRP36, SNRNP40, SSB, XAB2, RBM28, RBM39, FARS2, EIF3L, NARS2, ATXN1L, NXT2, EIF5, RPL17, PAIP2B, EXOSC8, INTS8, SPATS2, LARP6, URB1, PLRG1, RBMY1F, MAZ, METTL3, RBM12, HNRNPK, EEF1AKMT2, RPS4Y2, RAMAC, PPAN, HDLBP, EIF2AK2, CTIF, PUM2, EIF3B, RSL1D1, RPF1, CANX, RSRC1, CCAR1, POLR1E, BARD1, CD2BP2, PUS7L, DHX37, RBM3, TYW1, CAPRIN2, INTS6, MEX3B, PIWIL3, NOP9, GNL3, RPUSD2, CSTF3, PPARGC1A, NIP7, SMG7, MRPL51, POP5, SMAD7, POLR2I, CNOT8, TDRD1, RNASEH1, MATR3, TSEN2, DHX9, SART1, RPL24, KHDC1L, CTU1, G3BP2, TFAM, NUDT16, PTCD3, EIF4E1B, RBFOX3, RPS17, HNRNPCL1, RBM10, MRPS18B, PAPOLA, THUMPD1, SIDT2, TOE1, AKAP1, SAMD4A, FASTKD5, GTF3A, IARS1, STRAP, CCNT2, NR0B1, RPL36A, ZMAT3, SRSF1, FUBP1, ERAL1, CELF6, RPS10, ADAT3, RPUSD3, DDX42, RNASE7, EIF6, RPS18, RBMS2, DAZAP1, HNRNPDL, MRPS21, RPS23, OAS2, APOBEC1, SNRPA1, GEMIN6, PURB, ZC3H14, SNRPD2, BUD13, TYW3, PA2G4, MRPS5, LONP1, SRP9, MARS2, BRIX1, CPSF7, PPARGC1B, MRPL28, TRMU, TUT4, EEF1A2, RPL31, PNPT1, DDX10, PCBP1, MEX3C, IGF2BP1, SWT1, TENT2, THOC1, MRPL49, ALKBH1, TNPO2, LUC7L2, HNRNPUL2, CNOT10, POLR2H, THG1L, BOP1, SRSF5, EDC4, TSEN34, MRPS11, FIP1L1, METTL2A, ETF1, LARS1, METTL25B, MRPL22, ALKBH8, HARS2, MRPL9, GNL2, RBM4, BCLAF3, CHTOP, PUSL1, NANOS3, U2SURP, ZC3H12B, RPL23, RBM24, SCAF8, LSM10, SNRPF, SYF2, MRPS10, DDX49, RBMXL1, RPS20, NXT1, MVP, EIF1B, MRPL57, RPS29, EEFSEC, SETD1A, MRPL41, USB1, KRR1, RPS3A, CPSF3, DDX3X, PCBP2, SMNDC1, EXOSC9, NCBP2, SNW1, DDX19A, PSTK, CPSF4, CELF1, NUDT21, SMAD3, MRPS17, MRPL35, SECISBP2, RPL10L, DNAJC17, RNASE12, RPS4X, RBM5, DHX36, ASH1L, RPL27A, NOB1, SCAF4, SNRNP70, GNL3L, MTREX, AKAP8, ZMAT5, RRP12, PDE12, PABPC4, PES1, LRPPRC, CCAR2, AFF4, RPS7, HENMT1, TRUB2, RRP8, EXOSC4, LIN28B, LSM4, THUMPD2, RBMS3, SFPQ, SLTM, MTPAP, ZCRB1, PAIP2, POLR2J3, RPS24, FASTK, RANBP2, UTP23, RBM33, TDRD9, HBS1L, AUH, CLK1, RC3H1, TENT5A, CWC22, RPS14, LRRFIP1, CNBP, CNOT6L, TRMT2B, PHRF1, FTSJ3, RPL26, IMP3, MRPS28, RNPS1, DCP1B, AFF3, APOBEC4, RPL39, FTO, ENOX1, RBM15, ALYREF, INTS3, EIF3K, SECISBP2L, HNRNPM, ZCCHC14, DHX34, DZIP1, RBM48, PPRC1, DARS1, NAT10, DNAAF6, DDX24, YARS2, SMG8, CEBPZ, GLE1, RPL4, SARNP, HNRNPA1L2, FXR1, ZC3HC1, WDR36, EIF4E3, ERI3, KAT8, EXOSC10, CWC27, THOC3, HEXIM2, LSM12, THOC5, EIF1AY, PUS10, APOBEC3F, MSL3, TIAL1, SUPT4H1, NAF1, ELAC1, EIF3M, DIS3L, ZFC3H1, C1D, PPIE, DICER1, UTP15, TSEN54, RPL14, MRPL42, RPL34, RAVER1, SRSF9, HEATR1, THOC7, RRP9, ZNF385A, MRPS18A, DDX43, ZC3H11A, NOL8, CMTR1, MRPL46, PNRC2, PRPF40B, RNMT, WDR83, PABPC1L2A, RPL39L, RIGI, CPEB2, RPL10, WDR46, KGD4, LARP1, RPL29, AGO3, MRPS14, FBL, HNRNPH1, ZNF239, TCOF1, IGHMBP2, GTPBP3, SRP19, RPL7, RNGTT, ISG20, MRPS16, MIF4GD, DNAAF2, RPS12, SMN2, RP9, BAZ2B, MRPL43, MRPL48, N4BP1, RNF113B, MRM1, ERI1, EEF2, DDX41, PSMA1, SYMPK, TBL3, TTF2, FCF1, MTRF1L, DDX6, DDX39A, TRMT61B, IGF2BP3, ADAD1, HNRNPUL1, ADARB2, NOL11, RUVBL1, SNIP1, PIWIL1, EIF4H, RPUSD1, CPSF1, R3HCC1L, DYNC1H1, MRPL13, RARS1, MRM2, NSUN4, YTHDC2, CPEB3, SRPK2, URM1, EIF5A2, HNRNPR, SMG6, MRPS25, ZNF106, MAK16, IFIT5, PUF60, DARS2, SRP54, RBM12B, POLR2L, HTATSF1, PABPC1L2B, AARS2, GTPBP4, GTPBP10, MRPL24, AGO4, SRRM1, SUB1, EXOSC2, EIF2B1, HEXIM1, MRPL55, UTP18, IFIT1, RBBP6, TSFM, RPS15, MRM3, RARS2, DIS3L2, DND1, R3HCC1, SAMHD1, FAM120A, SAFB2, PSIP1, WARS1, DUS3L, ZNF768, DDX18, KHSRP, USP39, EIF3CL, SNRPD1, RBMX, BYSL, SUPV3L1, MRRF, GPKOW, STAU2, TNRC6C, NPM2, DHX16, TRMT13, QTRT1, SNRPA
